Source: Rummagene, which extracts columns of genes from supplementary tables. Genes are given as human symbols even where the study used another organism, and not in the table's order.

Genes (25): ACADSB ACTB ACY1 ADK ADSL AFG3L2 AKT1 ALDH7A1 ALG1 ALG11 ALG3 AMACR AMT APOL2 APOL4 APP ARG1 ARHGAP31 ARHGEF9 ARSA ARSL ARX ASAH1 ATIC ATN1
Column: medi-97-e13565-s001.docx-0-ABCC8
Caption: Supplemental Digital Content

Genes (24): ATP2A2 ATP6AP2 ATRX ATXN10 BANK1 BOLA3 C4A CACNA1H CACNB4 CACNG2 CASR CDKL5 CEP152 CHI3L1 CHRNA2 CHRNA3 CHRNA4 CHRNA5 CHRNA7 COA5 COX14 KRIT1 MPC1 NDUFAF5
Column: medi-97-e13565-s001.docx-0-ATP1A2
Caption: Supplemental Digital Content

Genes (24): CLCN2 CLN3 CLN5 CLN6 CLN8 CNTNAP2 COG7 COMT COX6B1 CPA6 CPS1 CSTB CTSA CTSD CYB5R3 D2HGDH DAO DAOA DBH DCX DHFR DISC1 DMPK VPS13B
Column: medi-97-e13565-s001.docx-0-CHRNB2
Caption: Supplemental Digital Content

Genes (25): AMER1 DNASE1 DOCK6 DPYD DRD2 DRD3 DTNBP1 EBP ECM1 EFHC1 EHMT1 EIF2B1 EIF2B2 EIF2B3 EIF2B4 EIF2B5 ELP4 EMX2 EPB41L1 EPM2A ERBB4 ERLIN2 EVC FADD SMC1A
Column: medi-97-e13565-s001.docx-0-DNAJC5
Caption: Supplemental Digital Content

Genes (25): ADGRV1 FCGR2B FKTN FLNA FOLR1 FOXG1 FOXRED1 GABRA1 GABRB3 GABRD GABRG2 GAMT GBA1 GCK GCSH GLB1 GLDC GLRA1 GOSR2 GPHN GRIN1 GRIN2A GSS GYS1 LGR4
Column: medi-97-e13565-s001.docx-0-FASTKD2
Caption: Supplemental Digital Content

Genes (25): HFE HLA-DQA1 HLA-DQB1 HNF1B HP HRAS HSD17B10 HSD17B4 HTR2A HTT IDH2 IDS IER3IP1 IFNG IL6 INS KCNA1 KCNJ10 KCNJ11 KCNMA1 KCNQ1 KCNQ2 KCNQ3 KCTD7 PRRT2
Column: medi-97-e13565-s001.docx-0-HAX1
Caption: Supplemental Digital Content

Genes (25): KIF11 KIF1A KRAS L2HGDH LBR LGI1 LIAS LMX1B MAGI1 MAGI2 MAN1B1 MANBA MAPK10 MCCC2 MCPH1 MECP2 MEF2C MFSD8 MLC1 MOCS1 MOCS2 MOCS3 MR1 MTHFR NDN
Column: medi-97-e13565-s001.docx-0-KDM5C
Caption: Supplemental Digital Content

Genes (25): NDUFA11 NDUFAF1 NDUFAF2 NDUFAF3 NDUFAF4 NDUFB3 NDUFS1 NDUFS2 NDUFS4 NDUFS6 NDUFV1 NDUFV2 NEU1 NF1 NHLRC1 NHS NOTCH3 NR3C1 NRXN1 NTNG1 NUBPL OFD1 OPHN1 PAFAH1B1 PAH
Column: medi-97-e13565-s001.docx-0-NDUFA1
Caption: Supplemental Digital Content

Genes (25): PANK2 PCDH19 PDHA1 PGK1 PHF6 PHGDH PIGL PIGV PLA2G6 PLCB1 PLP1 PNKP PNPO POLG POMGNT1 PPOX PPT1 PRICKLE1 PRICKLE2 PROC PRODH PRRT2 PTPN22 PUS1 QDPR
Column: medi-97-e13565-s001.docx-0-PAK3
Caption: Supplemental Digital Content

Genes (16): RANBP2 RELN ROGDI RPIA RTN4R RYR1 SCARB2 SCN1A SCN1B SCN2A SCN8A SCN9A SERPINI1 SETBP1 SGCE SHH
Column: medi-97-e13565-s001.docx-0-RAB39B
Caption: Supplemental Digital Content

Genes (25): SIX3 SLC17A5 SLC19A3 SLC20A2 SLC25A15 SLC25A22 SLC26A4 SLC2A1 SLC46A1 SLC9A6 SLC9A9 SNIP1 SNRPN SOBP SPAST SPTAN1 SPTLC2 SRPX2 STRADA STS STXBP1 SUOX SYN1 SYN2 SYNGAP1
Column: medi-97-e13565-s001.docx-0-SIAT9
Caption: Supplemental Digital Content

Genes (21): KCNT1 TBC1D24 TBP TCF4 TMEM165 TPP1 TREM2 TREX1 TSC1 TSC2 TSEN2 TSEN34 TSEN54 TUBGCP6 TYROBP UBE3A XK ZDHHC15 ZEB2 ZFYVE26 ZNF41
Column: medi-97-e13565-s001.docx-0-SYP
Caption: Supplemental Digital Content

Paper: PMC6320057
